Paper: PMC11240279
Source: Rummagene, which extracts columns of genes from supplementary tables. Genes are given as human symbols even where the study used another organism, and not in the table's order.

Column: Supplementary_Data.pdf-3-Immuno-Oncology_DrugTargetPanel_10_proteins
Genes (7): ARG1 CD276 IDO1 LAG3 STING1 TNFRSF18 VSIR

Column: Supplementary_Data.pdf-3-ImmuneActivation_StatusPanel_8_proteins
Genes (7): CD27 CD40 CD44 CD80 ICOS IL7R PDCD1LG2

Column: Supplementary_Data.pdf-3-ImmuneCellTyping_Panel_7_proteins
Genes (5): CD14 CD163 CD34 CEACAM8 FOXP3

Column: Supplementary_Data.pdf-4-Protein_name
Genes (16): CD14 CD27 CD274 CD4 CD40 CD44 CD68 CD8A EGFR ICOS IDO1 LAG3 PTPRC SMN1 STING1 VSIR

Column: Supplementary_Data.pdf-4-Gene_name
Genes (27): B2M CD14 CD27 CD274 CD3D CD3E CD3G CD4 CD40 CD44 CD68 CD8A CD8B EGFR HLA-DRA HLA-DRB1 HLA-DRB3 HLA-DRB4 HLA-DRB5 ICOS IDO1 LAG3 PTPRC SMN1 STING1 TNFRSF9 VSIR

Column: Supplementary_Data.pdf-5-Gene_name
Genes (30): C1QC CSTA CYBB ELANE F2 FMNL1 FN1 GAA GMFG HCK IFIT2 IFIT3 ITGAL ITGAM ITGB2 LTF MPO MYO1F NCF1 NCF2 PLEK PTPRC PYGL PZP RAC2 RIGI S100A8 S100A9 SKAP2 STX11

Column: Supplementary_Data.pdf-6-MMP8
Genes (30): CDK2AP1 CEACAM8 CRLF3 DOCK2 FBXO6 FCER1G FUT8 GCA GIMAP5 HK3 HLA-DMA IFIT5 LAS1L MNDA NCF4 OASL PADI4 PRTN3 PSAT1 RASAL3 RETN RNF213 SRSF2 STXBP3 THEMIS2 TIPE2 TP53I11 TRAM1 UBE2C VWA5A

Column: Supplementary_Data.pdf-7-APAF1
Genes (31): ACADM ACOT8 ALDH1A1 ASL CASK CDS2 CLASP2 DENR ERAL1 HLA-A HSPA12A JUN KRAS LRCH4 MOCS3 MPC2 PDHB PMM2 PPL PTPRF SBF1 SEPTIN4 SETD1A SNAPIN SPINK1 SULT1B1 TACC2 TGOLN2 TP53 UBR5 XYLB

Column: Supplementary_Data.pdf-8-SI
Genes (32): ACADS ACAN ALDH7A1 AOC1 ATP12A ATP4A BTD CD9 CFP COL5A3 COX7A1 CPS1 DAP DUT EPHX2 FBN2 GPT GSTT1 HNF4A KRT2 MAOA NAT1 NR2C2 PBLD PEBP1 PLCD1 RAB28 RPL29 SDC4 SULT1A1 SUOX TRAPPC10

Column: Supplementary_Data.pdf-9-SLC12A2
Genes (32): ABAT AFDN CDC50B CDH17 CDK5 CRYM DSC2 EFNB1 GALK2 GOLGB1 HSD11B2 KRTCAP3 LRRC32 MAT1A MIX23 MSMO1 MTMR1 PDZD11 PKD2 PWP1 RABL6 RBBP5 SACK1E SCRN3 SELENBP1 SLC75A1 ST3GAL4 STX4 TSLIG3C TUBB4B WDR43 XRCC4

Column: Supplementary_Data.pdf-10-ODR4
Genes (32): ABHD15 ARMCX2 ASCC1 ATL2 BROX CAMK1D DGLUCY ECHDC2 FAM3C FGGY GIPC2 GOLGA7 HYI LMTK2 MEAK7 NPEPL1 NT5C PDE4DIP PHACTR4 PHF6 PTER PTGR2 RFLNA SLC25A24 STAG1 SYNPO TMPPE TPRG1L TSTD1 UBR3 UGT2A3 ZC3H13

Column: Supplementary_Data.pdf-11-MISP3
Genes (32): BDH2 BLOC1S4 CALML4 CDK12 CHD7 COXFA4L3 CRACR2A DHTKD1 FAM107B FGD4 GPA33 H4C7 HSPA12B KCMF1 KLC4 LHPP LTV1 MAN2C1 PRMT6 RAB1B SEPHS2 SEPSECS SH2D4A SMARCAD1 SMPD3 SORT1 ST6GALNAC1 TMEM126A TMEM87B UGT1A10 VPS25 ZNF512

Column: Supplementary_Data.pdf-12-MYEF2
Genes (18): AP4S1 APPL1 CEPT1 COL17A1 COMMD10 ENPP4 EPB41L3 F11R FBXO2 FCF1 MED23 MKLN1 PARP4 PISD PRKAB1 RNF14 SATB2 SLC12A7

Column: Supplementary_Data.pdf-13-A_Upregulated
Genes (26): ABAT APAF1 B2M BTD CD68 CEPT1 DAP ERAL1 F2 GALK2 HK3 HSPA12A IFIT5 KRTCAP3 MYO1F NR2C2 PISD PZP RAB1B SELENBP1 SLC75A1 SMN1 SULT1B1 THEMIS2 TPRG1L WDR43

Column: Supplementary_Data.pdf-13-Unnamed_0
Genes (25): ABHD15 APPL1 C1QC CALML4 CD8A CFP DENR F11R FBXO6 GIPC2 HLA-DMA HSPA12B LHPP MISP3 NCF1 NT5C PKD2 RAB28 RAC2 SEPHS2 SMPD3 SUOX TIPE2 TRAPPC10 XRCC4

Column: Supplementary_Data.pdf-13-Unnamed_1
Genes (26): ACADM ARMCX2 CAMK1D CD14 CD8B CHD7 DGLUCY FAM107B FCER1G GOLGA7 HLA-DRA HYI ITGAL LMTK2 MKLN1 NCF2 ODR4 PLCD1 RABL6 RASAL3 SEPSECS SNAPIN SYNPO TNFRSF9 TSTD1 XYLB

Column: Supplementary_Data.pdf-13-Unnamed_2
Genes (25): ACADS ASCC1 CASK CD27 CEACAM8 CLASP2 DHTKD1 FAM3C FMNL1 GOLGB1 HLA-DRB1 ITGAM LRCH4 MOCS3 NCF4 PARP4 PMM2 RBBP5 RETN SEPTIN4 SORT1 TACC2 TRAM1 TUBB4B ZC3H13

Column: Supplementary_Data.pdf-13-Unnamed_3
Genes (25): ACAN ASL CD274 COL17A1 CRLF3 DSC2 FN1 GPA33 HLA-DRB3 ITGB2 LRRC32 MIX23 MPC2 OASL PBLD PPL RFLNA RNF213 SACK1E SETD1A SPINK1 TGOLN2 UBE2C VSIR ZNF512

Column: Supplementary_Data.pdf-13-Unnamed_4
Genes (23): ACOT8 ATL2 CD3D CD9 COL5A3 CSTA DUT FUT8 GPT HLA-DRB4 LAG3 LTV1 MSMO1 PADI4 PDE4DIP PRKAB1 RNF14 S100A8 SH2D4A ST3GAL4 TMEM126A TSLIG3C UBR3

Column: Supplementary_Data.pdf-13-Unnamed_5
Genes (24): AFDN ATP12A CD3E CDC50B CDH17 COMMD10 CYBB ECHDC2 FBN2 GAA GSTT1 HLA-DRB5 JUN LAS1L MAN2C1 MTMR1 PDHB PLEK PRMT6 RPL29 S100A9 SI ST6GALNAC1 UBR5

Column: Supplementary_Data.pdf-13-Unnamed_6
Genes (24): ALDH1A1 ATP4A CD3G CDK12 COX7A1 EFNB1 FBXO2 GCA H4C7 ICOS KCMF1 LTF MAOA MYEF2 PDZD11 PRTN3 PTER RIGI SATB2 SKAP2 SLC12A2 STAG1 TMEM87B UGT1A10

Column: Supplementary_Data.pdf-13-Unnamed_7
Genes (24): ALDH7A1 BDH2 CD4 CDK2AP1 CPS1 DOCK2 ENPP4 FCF1 GIMAP5 HLA-A IDO1 KLC4 MAT1A MMP8 NAT1 PEBP1 PSAT1 PTGR2 SBF1 SLC12A7 SRSF2 STX4 TMPPE UGT2A3

Column: Supplementary_Data.pdf-13-Unnamed_8
Genes (24): AOC1 BLOC1S4 CD40 CDK5 COXFA4L3 CRACR2A EGFR EPB41L3 FGD4 GMFG HNF4A IFIT2 KRAS MEAK7 MNDA PHACTR4 PTPRC PTPRF SCRN3 SLC25A24 STING1 STXBP3 TP53 VPS25

Column: Supplementary_Data.pdf-13-Unnamed_9
Genes (24): AP4S1 BROX CD44 CDS2 CRYM ELANE EPHX2 FGGY HCK HSD11B2 IFIT3 KRT2 MED23 MPO NPEPL1 PHF6 PWP1 PYGL SDC4 SMARCAD1 STX11 SULT1A1 TP53I11 VWA5A
